Paper: PMC11830049
Gene lists read by software from the paper's tables and supplementary files (Rummagene). Names were converted to human gene symbols, whatever the organism studied; row order is not kept.

Column: 41598_2025_89614_MOESM2_ESM.xlsx-Supplementary_Table_S1-The_BRD4_interaction_gene_set_was_sourced_from_BioGRID_www_thebiogrid_org
Genes (1595): AARS1 AARS2 AATF ABCA12 ABCE1 ABCF1 ABT1 ACAT1 ACIN1 ACLY ACP1 ACSS2 ACTC1 ACTG1 ACTL6A ACTN1 ACTR5 ADAR ADK ADNP ADRM1 ADSS2 AFF1 AHCTF1 AHNAK AHSA1 AIP AK1 AKR1B1 AKR1C1 AKR1C2 AKR1C3 ALYREF AMD1 ANAPC1 ANAPC7 ANP32A ANP32B ANP32E ANXA1 ANXA2 ANXA3 ANXA4 ANXA5 ANXA7 AP1S1 AP2M1 AP3M1 APEX1 API5 APOC3 AQR AR ARGLU1 ARHGAP45 ARHGDIA ARHGEF33 ARID3B ARIH1 ARIH2 ARL3 ARPC1A ARRB1 ARRB2 ASCL1 ASH1L ASNS ASS1 ASXL1 ASXL2 ASXL3 ATAD5 ATF1 ATF7 ATG3 ATG7 ATIC ATM ATP1A1 ATP5F1A ATP5F1B ATP5F1C ATP5PO ATP6V1A ATR ATRX ATXN10 ATXN2L AURKA AURKAIP1 AURKB BABAM2 BACC1 BAG1 BAG2 BAG6 BAIAP2 BAIAP2L1 BANF1 BAZ1A BAZ1B BCAR1 BCAS2 BCCIP BCL2 BCLAF1 BCOR BICRA BLM BLVRA BMI1 BMS1 BOD1L1 BOP1 BPTF BRAT1 BRCA1 BRD2 BRD3 BRD4 BRD8 BRD9 BRDT BRIX1 BROX BRPF3 BTF3 BTF3L4 BUB3 BZW1 C11orf58 C1QBP C1orf226 C1orf35 C2CD5 C8orf33 CACTIN CACYBP CAD CALU CAMKV CAND1 CAPG CAPN1 CAPN2 CAPRIN1 CARM1 CASP1 CASP8AP2 CAV1 CAVIN1 CBFB CBR1 CBX1 CBX3 CBX4 CBX5 CBX6 CBX8 CCAR1 CCAR2 CCDC12 CCDC124 CCNA2 CCNC CCND1 CCNH CCNK CCNT1 CCNT2 CCT2 CCT3 CCT4 CCT5 CCT6A CCT7 CCT8 CD2BP2 CDC16 CDC23 CDC27 CDC37 CDC42 CDC45 CDC5L CDC7 CDC73 CDCA7L CDH15 CDK1 CDK11B CDK12 CDK13 CDK2 CDK2AP1 CDK5 CDK7 CDK9 CDKN2AIP CEBPA CEBPB CELF1 CENPB CENPC CENPH CEP170 CEP78 CETN2 CFDP1 CFL1 CHAF1A CHAF1B CHAMP1 CHD1 CHD1L CHD2 CHD3 CHD4 CHD8 CHD9 CHEK1 CHEK2 CHERP CHTF18 CHTOP CIAO2B CIAPIN1 CKAP5 CKM CLIC1 CLNS1A CLTC CMAS CMPK1 CNDP2 COMT COPA COPB1 COPB2 COPS2 COPS4 COPS5 CORO1A COTL1 CPNE1 CPNE3 CPSF1 CPSF2 CPSF3 CPSF6 CPSF7 CREB1 CREBBP CRK CRNKL1 CROCC CSDE1 CSE1L CSNK1A1 CSNK2A1 CSNK2A2 CSNK2B CST1 CSTB CSTF1 CSTF2 CSTF2T CSTF3 CT45A5 CTBP1 CTBP2 CTCF CTNNB1 CTNNBL1 CTNND1 CTR9 CTTN CUL1 CUL2 CUL3 CUL4A CUL4B CUL5 CWF19L1 CYP1A1 DAZAP1 DCAF16 DCAF7 DDB1 DDB2 DDOST DDX1 DDX10 DDX17 DDX18 DDX23 DDX27 DDX39B DDX3X DDX41 DDX42 DDX46 DDX47 DDX5 DDX50 DEK DFFA DHFR DHX15 DHX16 DHX38 DHX40 DHX9 DIAPH1 DIDO1 DIS3 DKC1 DLGAP5 DMAP1 DNAJA1 DNAJA2 DNAJB1 DNAJB12 DNAJB4 DNAJB6 DNAJC17 DNAJC7 DNAJC8 DNAJC9 DNM1L DNM2 DNMT1 DNTTIP2 DPF2 DPY30 DPYSL2 DSC2 DSP DSTN DUT DYNC1H1 E2F1 E2F4 EAPP EBNA1BP2 ECPAS EDC3 EDF1 EED EEF1A1 EEF1B2 EEF1D EEF1G EEF2 EFHD2 EFTUD2 EGFR EGLN1 EGLN2 EGLN3 EHD2 EHMT1 EHMT2 EIF2A EIF2AK2 EIF2B1 EIF2S1 EIF2S2 EIF2S3 EIF3A EIF3B EIF3C EIF3D EIF3F EIF3G EIF3I EIF3J EIF3L EIF3M EIF4A1 EIF4A3 EIF4B EIF4G1 EIF4G2 EIF4H EIF5A EIF5B ELAC2 ELAVL1 ELOA ELOB ELOC EMD EMG1 ENO1 ENY2 EP300 EP400 EPB41 EPRS1 ERCC2 ERCC3 ERG ERH ESD ESF1 ESR2 ETF1 ETV6 EWSR1 EXOSC10 EXOSC2 EZH2 FABP5 FAM50A FAM50B FAM90A1 FANCD2 FANCI FARSA FARSB FASN FBL FBXL18 FGF11 FGFR3 FIBP FIP1L1 FKBP15 FKBP1A FKBP3 FKBP4 FKBP5 FLII FLNA FMR1 FOSL1 FOXK1 FOXK2 FSCN1 FTSJ3 FUBP1 FUBP3 FUS FXR1 FXR2 G3BP1 G6PD GANAB GAPDH GART GAS7 GATA1 GATA4 GATAD2A GATAD2B GBE1 GDI2 GEMIN5 GFPT1 GINS1 GINS2 GINS3 GINS4 GIPC1 GLRX3 GMPS GNL2 GNL3 GPATCH4 GPATCH8 GPI GPKOW GPSM1 GSTP1 GTF2B GTF2E1 GTF2E2 GTF2F1 GTF2F2 GTF2I GTF3C1 GTF3C2 GTF3C3 GTF3C4 GTF3C5 GTF3C6 GTPBP4 H1-0 H1-10 H1-2 H1-3 H1-4 H1-5 H2AC12 H2AC14 H2AC21 H2AC4 H2AZ1 H2AZ2 H2BC11 H2BC12 H2BC21 H2BC26 H2BC3 H2BC9 H3-3A H3C1 H3C14 H3C15 H3C3 H4C1 H4C11 H4C12 H4C13 H4C14 H4C15 H4C16 H4C2 H4C3 H4C4 H4C5 H4C6 H4C8 H4C9 HADHA HASPIN HAT1 HAX1 HCFC1 HDAC1 HDAC2 HDAC3 HDDC3 HDGF HDGFL2 HEATR1 HELLS HERC2 HEXIM1 HIC2 HINT1 HLTF HMG20A HMGA1 HMGB1 HMGB2 HMGB3 HMGN1 HMGN2 HMGN3 HMGN4 HMGXB4 HNRNPA0 HNRNPA1 HNRNPA2B1 HNRNPA3 HNRNPAB HNRNPC HNRNPD HNRNPDL HNRNPF HNRNPH1 HNRNPH2 HNRNPH3 HNRNPK HNRNPL HNRNPLL HNRNPR HNRNPU HNRNPUL2 HOXA10 HP1BP3 HSP90AA1 HSP90AB1 HSP90B1 HSPA1A HSPA2 HSPA4 HSPA4L HSPA5 HSPA6 HSPA8 HSPA9 HSPB1 HSPD1 HTATSF1 HTRA1 HUWE1 IARS1 IFI16 IGF2BP3 IGFBP1 IGLL5 IK IL17F ILF2 ILF3 ILKAP IMMT IMPDH2 INA INCENP ING3 INIP INO80 INO80B INTS1 INTS13 INTS3 INTS7 INTS9 IPO5 IPO7 IQGAP1 IRF2BP1 IRF2BP2 IRF2BPL IRGQ IRS4 IRX2 ISY1 IWS1 JMJD6 JUN JUNB KANSL3 KARS1 KAT2A KAT5 KAT7 KAT8 KBTBD8 KCNE3 KCTD9 KDM1A KDM1B KDM2A KDM2B KDM3A KDM3B KDM4C KDM5B KDM5C KDM6A KDM6B KHDRBS1 KHSRP KIF11 KIF20A KIF22 KIF23 KIF2A KIF2C KIF4A KIF5B KLF5 KLHL20 KMT2A KMT5B KNOP1 KPNA2 KPNA3 KPNB1 KRT18 KYNU LARP1 LARP7 LAS1L LASP1 LDHA LDHB LDHC LEO1 LGALS1 LGALS3 LIG3 LMNA LMNB1 LMNB2 LOC102724594 LONP1 LRRC47 LRRC59 LRWD1 LSM4 LTA4H LYAR MACROH2A1 MACROH2A2 MAD1L1 MAD2L1 MAFF MAGEC2 MAP2K1 MAP2K3 MAP3K7 MAP4 MAP7D3 MAPK1 MAPRE1 MAT2A MAT2B MATR3 MAU2 MBD2 MBD3 MBD4 MCM2 MCM3 MCM4 MCM5 MCM6 MCM7 MCMBP MDC1 MDH1 MDN1 MECP2 MED1 MED10 MED11 MED12 MED13 MED13L MED14 MED15 MED16 MED17 MED18 MED19 MED20 MED21 MED22 MED23 MED24 MED25 MED26 MED27 MED28 MED29 MED30 MED31 MED4 MED6 MED8 MED9 MEIS2 MEPCE MESD METTL14 METTL16 METTL3 MFAP1 MFAP4 MGA MIS18BP1 MKI67 MLKL MLLT1 MMGT1 MMS19 MNAT1 MORC2 MORF4L2 MPHOSPH8 MRE11 MRGBP MRPL24 MRPL28 MRPL41 MRPL47 MRPS22 MRPS5 MSH2 MSH3 MSH6 MSI1 MSN MT-CO2 MTA1 MTA2 MTA3 MTHFD1 MTREX MVP MYBBP1A MYC MYCBP MYH10 MYH14 MYH9 MYL6 MYO15A NAA25 NAA35 NACA NACC1 NAE1 NAMPT NANS NAP1L1 NAP1L4 NARS1 NASP NAT10 NBN NCAPD2 NCAPG NCAPH NCBP1 NCBP2 NCOA3 NCOA5 NCOR1 NCOR2 NDUFA10 NDUFS2 NDUFS3 NDUFS7 NEDD4L NEDD8 NELFA NELFB NELFCD NELFE NEURL4 NFIB NFIC NHEJ1 NIFK NIPBL NIT2 NKRF NNMT NOC2L NOL10 NOL11 NOL6 NOL9 NOLC1 NOM1 NONO NOP14 NOP2 NOP53 NOP56 NOP58 NOS1AP NOSIP NOVA2 NPLOC4 NPM1 NQO1 NR2F2 NSA2 NSD2 NSD3 NSMCE3 NSUN2 NT5DC1 NTPCR NUCB1 NUCKS1 NUCLEOLIN NUDT21 NUFIP2 NUMA1 NUP133 NUP153 NUP155 NUP205 NUP50 NUP93 NUP98 NUSAP1 NUTF2 NVL NXF1 OBI1 OGT OLA1 ORC3 OTUB1 OXSR1 P4HA1 PA2G4 PABPC1 PABPN1 PAF1 PAFAH1B3 PAICS PAK1IP1 PAK2 PAPOLA PAPSS1 PARK7 PARN PARP1 PBRM1 PCBP1 PCF11 PCGF2 PCMT1 PCNA PCNP PCYT1A PDCD5 PDCD6IP PDS5A PDS5B PDXK PEBP1 PEF1 PELP1 PES1 PFKP PGAM1 PGAM2 PGAM5 PGD PGK1 PGLS PGM3 PHAX PHB1 PHB2 PHC1 PHC2 PHC3 PHF14 PHF2 PHF21A PHF23 PHF3 PHF5A PHF6 PHF8 PHGDH PHIP PHPT1 PIAS1 PIN1 PIN4 PIP4K2A PIP4K2B PIP4K2C PKM PLCD3 PLEC PLEKHA2 PLRG1 PML PNKP PNN POLA1 POLA2 POLB POLD1 POLD2 POLD3 POLD4 POLDIP3 POLE POLE3 POLE4 POLR1A POLR1C POLR1E POLR1F POLR1G POLR2A POLR2B POLR2C POLR2D POLR2E POLR2G POLR2H POLR2I POLR2K POLR2L POLR3A POLR3B POLR3C POLR3D POLR3F POP1 PPA1 PPAN PPFIA1 PPHLN1 PPID PPIG PPIH PPIL4 PPM1B PPM1G PPP1CA PPP1CB PPP1R10 PPP1R8 PPP2R1A PPP2R2A PPP4C PPP4R2 PPP4R3A PPP4R3B PPWD1 PQBP1 PRC1 PRDX1 PRDX5 PRDX6 PRIM1 PRIM2 PRKAA1 PRKDC PRKN PRMT1 PRMT5 PRMT6 PROX1 PRP4K PRPF19 PRPF3 PRPF31 PRPF38B PRPF4 PRPF40A PRPF6 PRPF8 PRRC2A PSIP1 PSMA1 PSMA2 PSMA3 PSMA4 PSMA5 PSMA6 PSMA7 PSMB1 PSMB2 PSMB3 PSMB4 PSMB5 PSMB6 PSMB7 PSMC1 PSMC2 PSMC3 PSMC4 PSMD13 PSMD14 PSMD2 PSMD3 PSMD4 PSME1 PSME2 PSME3 PSME3IP1 PSMG1 PSMG2 PSPC1 PTAR1 PTBP1 PTEN PTGR1 PTPA PTPN11 PTPN13 PTPN2 PUF60 PUS7 PWP2 PWWP2B PYGB PYGL PYM1 QKI QRICH1 QSER1 RABGAP1 RACK1 RAD18 RAD21 RAD23A RAD23B RAD50 RALY RAN RANBP2 RANBP9 RB1 RBBP4 RBBP5 RBBP6 RBBP7 RBM10 RBM12 RBM14 RBM15 RBM17 RBM25 RBM26 RBM27 RBM3 RBM33 RBM39 RBM4 RBM8A RBMX RCC1 RCC2 RCN1 RCN2 RCOR1 RECQL RFC1 RFC2 RFC3 RFC4 RFC5 RIF1 RING1 RNF114 RNF126 RNF138 RNF168 RNF169 RNF2 RNF20 RNF213 RNF4 RNF40 RNH1 RNMT RNPEP ROCK1 RPA1 RPA2 RPA3 RPF2 RPL10A RPL11 RPL12 RPL13A RPL14 RPL15 RPL17 RPL18 RPL18A RPL19 RPL21 RPL23 RPL23A RPL24 RPL27 RPL27A RPL28 RPL29 RPL3 RPL30 RPL31 RPL32 RPL34 RPL35 RPL35A RPL36 RPL36A RPL4 RPL5 RPL6 RPL7 RPL7A RPL7L1 RPL8 RPL9 RPLP0 RPRD1B RPRD2 RPS10 RPS11 RPS13 RPS14 RPS15 RPS15A RPS16 RPS17 RPS18 RPS19 RPS2 RPS20 RPS23 RPS24 RPS26 RPS27A RPS3 RPS3A RPS4X RPS5 RPS6 RPS7 RPS8 RPS9 RPSA RRBP1 RRP12 RRP1B RRS1 RSF1 RSL1D1 RTCA RTF1 RTF2 RTRAF RUNX3 RUVBL1 RUVBL2 RXRA S100A11 S100A4 S100A6 S100P SAE1 SAFB SAFB2 SAP130 SAP18 SAP30 SARNP SART1 SART3 SBDS SBNO1 SCAF1 SCMH1 SCML1 SCYL2 SDE2 SDF4 SENP3 SERBP1 SERPINB5 SERPINH1 SET SETD2 SETD5 SF1 SF3A1 SF3A2 SF3A3 SF3B1 SF3B2 SF3B3 SF3B4 SFPQ SFSWAP SFXN1 SH3GL1 SIN3A SIPA1 SIRT1 SIRT5 SIRT6 SIRT7 SKIC8 SLC25A11 SLC25A3 SLC25A5 SLC25A6 SLC4A1AP SLTM SLX4 SMARCA1 SMARCA2 SMARCA4 SMARCA5 SMARCAD1 SMARCAL1 SMARCB1 SMARCC1 SMARCC2 SMARCD1 SMARCD2 SMARCE1 SMC1A SMC2 SMC3 SMC4 SMC5 SMC6 SMCHD1 SMNDC1 SMR3B SMS SMU1 SMYD5 SNAI1 SND1 SNRNP200 SNRNP40 SNRNP70 SNRPA SNRPB SNRPC SNRPD3 SNRPG SNU13 SNW1 SNX18 SNX9 SON SORD SOX9 SP110 SPDYE4 SPMIP10 SPOP SPTAN1 SRI SRM SRP14 SRP54 SRPK1 SRRM1 SRRT SRSF1 SRSF11 SRSF2 SRSF3 SRSF6 SRSF7 SRSF9 SSB SSBP1 SSRP1 SSU72 STAG2 STAT1 STAT3 STAU1 STEEP1 STK38 STMN1 STUB1 SUB1 SUDS3 SUGP2 SULF2 SUMO1 SUMO2 SUMO3 SUPT16H SUPT20H SUPT5H SUPT6H SURF6 SUZ12 SYMPK SYNCRIP TAB1 TADA3 TAF1 TAF10 TAF12 TAF15 TAF2 TAF3 TAF4 TAF6 TAF6L TAF7 TAF9 TALDO1 TARDBP TARS1 TBL1X TBL1XR1 TBL3 TBR1 TCEA1 TCEAL4 TCERG1 TCF20 TCOF1 TCP1 TERF2IP TES TEX10 TFAM TFAP2A TFAP2C TFAP4 TFCP2 TFCP2L1 TFR2 TFRC THOC1 THOC2 THOC5 THRAP3 THUMPD1 TIMM50 TIPARP TKT TLE1 TLE3 TMPO TNPO1 TOMM34 TOP1 TOP2A TOP2B TOP3B TOR1A TP53 TP53BP1 TPI1 TPR TPT1 TPX2 TRA2A TRA2B TRAP1 TRIM11 TRIM21 TRIM25 TRIM28 TRIM33 TRIM4 TRIM55 TRIM56 TRIM63 TRIM67 TRIP12 TRIR TRMT112 TRMT1L TRNT1 TRPS1 TRRAP TSLIG3B TSR1 TSSC4 TUBA1C TUBB TUBB2B TUBB3 TUBB4B TUBB6 TUFM TWIST1 TXNDC17 TXNL1 TXNL4B TXNRD1 U2AF2 U2SURP UBA1 UBA2 UBA6 UBAP2 UBC UBE2A UBE2C UBE2D2 UBE2E1 UBE2E3 UBE2I UBE2K UBE2L3 UBE2M UBE2N UBE2S UBE2T UBE3A UBFD1 UBLCP1 UBN1 UBP1 UBQLN4 UBR4 UBR5 UBTF UBXN1 UBXN7 UCHL3 UCHL5 UFD1 UFL1 UFM1 UHRF1 UHRF2 UIMC1 UNC45A UPF1 UPP1 UQCR11 UQCRC1 UQCRC2 USP10 USP11 USP13 USP14 USP17L2 USP22 USP28 USP34 USP39 USP48 USP5 USP7 UTP14A VBP1 VCP VDAC2 VHL VIM VIRMA VPS16 VPS33A VRK1 VTN WAPL WBP11 WDHD1 WDR1 WDR12 WDR18 WDR20 WDR26 WDR3 WDR33 WDR36 WDR48 WDR5 WDR55 WDR70 WDR77 WDR82 WEE1 WRNIP1 WWTR1 XAB2 XPA XPO1 XPO5 XPO7 XRCC1 XRCC4 XRCC5 XRCC6 XRN2 XTBD1 YAP1 YARS1 YBX3 YJU2 YLPM1 YTHDC1 YWHAE YWHAH YWHAQ YWHAZ YY1 ZBTB11 ZBTB21 ZC3H11A ZC3H13 ZC3H14 ZC3H18 ZC3H4 ZC3HAV1 ZFP91 ZFR ZFX ZHX2 ZHX3 ZMYND11 ZMYND8 ZNF281 ZNF318 ZNF326 ZNF451 ZNF503 ZNF512 ZNF532 ZNF592 ZNF687 ZNF703 ZNF711 ZNF740 ZNF800 ZRANB1 ZRANB2

Column: 41598_2025_89614_MOESM2_ESM.xlsx-Sheet2-H3-3B
Genes (6): H3C12 H3C13 H4C6 H4C7 NSD3 RELA
